Gene lists read by software from the paper's tables and supplementary files (Rummagene). Names were converted to human gene symbols, whatever the organism studied; row order is not kept.

Genes (8): ALDH1A1, DAG1, DLC1, DLG2, FAM110A, HLA-DPA1, IL21, SPAG8
Column: mmc2.xlsx-Marker_genes-Unnamed_80
Caption: improved using cell type-specific gene sets rather than any single gene marker. Refer to **Table S1**  Table S1. List of marker gene sets per cell type, related to step 83

Genes (8): CREB3, CST8, EFNB2, LRRC23, RHOBTB1, RPLP2, SLAMF6, ZNF487
Column: mmc2.xlsx-Marker_genes-Unnamed_81
Caption: improved using cell type-specific gene sets rather than any single gene marker. Refer to **Table S1**  Table S1. List of marker gene sets per cell type, related to step 83

Genes (8): CCDC33, CLIC5, GPD1L, IKZF2, IRX2, PCDH1, SPATA24, TAGLN2
Column: mmc2.xlsx-Marker_genes-Unnamed_82
Caption: improved using cell type-specific gene sets rather than any single gene marker. Refer to **Table S1**  Table S1. List of marker gene sets per cell type, related to step 83

Genes (8): EFEMP1, FBXO36, GORASP2, GSN, IL17A, MTUS1, PPP2CB, TMEM213
Column: mmc2.xlsx-Marker_genes-Unnamed_83
Caption: improved using cell type-specific gene sets rather than any single gene marker. Refer to **Table S1**  Table S1. List of marker gene sets per cell type, related to step 83

Genes (8): COX7A2, DNALI1, EGR3, IL27, MYO1B, SERF1B, TMEM64, VEGFA
Column: mmc2.xlsx-Marker_genes-Unnamed_84
Caption: improved using cell type-specific gene sets rather than any single gene marker. Refer to **Table S1**  Table S1. List of marker gene sets per cell type, related to step 83

Genes (8): AKAP7, CNN3, MYL6, NPR2, RUNX1, SERF1A, ULK4, VNN1
Column: mmc2.xlsx-Marker_genes-Unnamed_85
Caption: improved using cell type-specific gene sets rather than any single gene marker. Refer to **Table S1**  Table S1. List of marker gene sets per cell type, related to step 83

Genes (8): ANXA1, CIMAP1B, CXCR5, DKK3, MVB12A, RPS16, SFN, UBXN10
Column: mmc2.xlsx-Marker_genes-Unnamed_86
Caption: improved using cell type-specific gene sets rather than any single gene marker. Refer to **Table S1**  Table S1. List of marker gene sets per cell type, related to step 83

Genes (6): CLDN3, NHERF1, PRMT2, RHOB, SULF1, TEF
Column: mmc2.xlsx-Marker_genes-Unnamed_87
Caption: improved using cell type-specific gene sets rather than any single gene marker. Refer to **Table S1**  Table S1. List of marker gene sets per cell type, related to step 83

Genes (8): ASAH1, CCL7, CHCHD10, DBI, KLF5, PKD2, PTP4A1, YIF1B
Column: mmc2.xlsx-Marker_genes-Unnamed_88
Caption: improved using cell type-specific gene sets rather than any single gene marker. Refer to **Table S1**  Table S1. List of marker gene sets per cell type, related to step 83

Genes (8): CKB, CSTB, GAL3ST4, IL33R, ITLN1, SLC9D1, TJP1, VSIG2
Column: mmc2.xlsx-Marker_genes-Unnamed_89
Caption: improved using cell type-specific gene sets rather than any single gene marker. Refer to **Table S1**  Table S1. List of marker gene sets per cell type, related to step 83

Genes (8): ARID1A, ASCL2, BAG2, FOXJ1, GPRC5A, IL1B, PDE7B, ZFAND5
Column: mmc2.xlsx-Marker_genes-Unnamed_90
Caption: improved using cell type-specific gene sets rather than any single gene marker. Refer to **Table S1**  Table S1. List of marker gene sets per cell type, related to step 83

Genes (8): AZIN1, DAPK2, DOK4, MAPK15, PAPLN, PIERCE2, SLC1A3, SOCS1
Column: mmc2.xlsx-Marker_genes-Unnamed_91
Caption: improved using cell type-specific gene sets rather than any single gene marker. Refer to **Table S1**  Table S1. List of marker gene sets per cell type, related to step 83

Genes (8): CCR10, COL4A3, ME1, NICN1, OSMR, RND3, TYROBP, WDR54
Column: mmc2.xlsx-Marker_genes-Unnamed_92
Caption: improved using cell type-specific gene sets rather than any single gene marker. Refer to **Table S1**  Table S1. List of marker gene sets per cell type, related to step 83

Genes (7): AFG2A, CD3G, FNBP1L, RFX2, SNAI2, SNX1, TEKT4
Column: mmc2.xlsx-Marker_genes-Unnamed_93
Caption: improved using cell type-specific gene sets rather than any single gene marker. Refer to **Table S1**  Table S1. List of marker gene sets per cell type, related to step 83

Genes (8): CALM1, CDS1, COX7A2L, E2F2, RPL14, TMEM175, TNFRSF4, VWA1
Column: mmc2.xlsx-Marker_genes-Unnamed_94
Caption: improved using cell type-specific gene sets rather than any single gene marker. Refer to **Table S1**  Table S1. List of marker gene sets per cell type, related to step 83

Genes (8): ARC, CD2, GNG5, HOPX, LRRC23, RAB27B, SYT8, USP54
Column: mmc2.xlsx-Marker_genes-Unnamed_95
Caption: improved using cell type-specific gene sets rather than any single gene marker. Refer to **Table S1**  Table S1. List of marker gene sets per cell type, related to step 83

Genes (8): CDHR3, FADS1, IL2RG, LMBRD1, RNF180, RPL10, S100G, WDR45
Column: mmc2.xlsx-Marker_genes-Unnamed_96
Caption: improved using cell type-specific gene sets rather than any single gene marker. Refer to **Table S1**  Table S1. List of marker gene sets per cell type, related to step 83

Genes (8): BNIP1, CFAP91, CTNNBIP1, CTSC, RAC1, REEP6, RPLP1, TRAF6
Column: mmc2.xlsx-Marker_genes-Unnamed_97
Caption: improved using cell type-specific gene sets rather than any single gene marker. Refer to **Table S1**  Table S1. List of marker gene sets per cell type, related to step 83

Genes (8): BEX1, CRIP2, EDN3, GZMB, MTA3, PFN1, PRC1, SNX5
Column: mmc2.xlsx-Marker_genes-Unnamed_98
Caption: improved using cell type-specific gene sets rather than any single gene marker. Refer to **Table S1**  Table S1. List of marker gene sets per cell type, related to step 83

Genes (8): CCNG1, CFAP263, CMTM8, IL13, NPR1, SCNN1G, SPRY1, VAMP8
Column: mmc2.xlsx-Marker_genes-Unnamed_99
Caption: improved using cell type-specific gene sets rather than any single gene marker. Refer to **Table S1**  Table S1. List of marker gene sets per cell type, related to step 83

Genes (8): CALM2, FBP1, FOXP3, LBP, NXN, PGCKA1, RAB23, SLC44A3
Column: mmc2.xlsx-Marker_genes-Unnamed_100
Caption: improved using cell type-specific gene sets rather than any single gene marker. Refer to **Table S1**  Table S1. List of marker gene sets per cell type, related to step 83

Genes (8): CCR7, FABP5, FOSL1, HNF1B, MT1M, PRDX3, TRPM6, ZC2HC1A
Column: mmc2.xlsx-Marker_genes-Unnamed_101
Caption: improved using cell type-specific gene sets rather than any single gene marker. Refer to **Table S1**  Table S1. List of marker gene sets per cell type, related to step 83

Genes (6): AMMECR1, CBLL1, DBNL, GZF1, IL12A, MARCKS
Column: mmc2.xlsx-Marker_genes-Unnamed_102
Caption: improved using cell type-specific gene sets rather than any single gene marker. Refer to **Table S1**  Table S1. List of marker gene sets per cell type, related to step 83

Genes (8): ANKRD29, C19orf33, CDC42EP1, CXCR3, OAZ1, PRDX5, SLC22A9, WDR12
Column: mmc2.xlsx-Marker_genes-Unnamed_103
Caption: improved using cell type-specific gene sets rather than any single gene marker. Refer to **Table S1**  Table S1. List of marker gene sets per cell type, related to step 83

Genes (7): HMSD, ISYNA1, LRRC32, PEG10, RPS9, SFTPB, TMIGD1
Column: mmc2.xlsx-Marker_genes-Unnamed_104
Caption: improved using cell type-specific gene sets rather than any single gene marker. Refer to **Table S1**  Table S1. List of marker gene sets per cell type, related to step 83

Genes (8): AGR3, MMP7, NAT9, PLA2G4F, PSAT1, SGK1, TGFB1, ZNF318
Column: mmc2.xlsx-Marker_genes-Unnamed_105
Caption: improved using cell type-specific gene sets rather than any single gene marker. Refer to **Table S1**  Table S1. List of marker gene sets per cell type, related to step 83

Genes (7): CCDC68, DLEC1, EXPH5, IL7R, NPW, SDC1, TNFRSF12A
Column: mmc2.xlsx-Marker_genes-Unnamed_106
Caption: improved using cell type-specific gene sets rather than any single gene marker. Refer to **Table S1**  Table S1. List of marker gene sets per cell type, related to step 83

Genes (8): AFF3, CD3D, IFT57, LDLRAD1, LRRC10B, MGST2, OSTF1, RPL3
Column: mmc2.xlsx-Marker_genes-Unnamed_107
Caption: improved using cell type-specific gene sets rather than any single gene marker. Refer to **Table S1**  Table S1. List of marker gene sets per cell type, related to step 83

Genes (8): AK7, GPHA2, HLA-DRB1, NAV2, RAB19, SLC25A4, STAT5A, SWI5
Column: mmc2.xlsx-Marker_genes-Unnamed_108
Caption: improved using cell type-specific gene sets rather than any single gene marker. Refer to **Table S1**  Table S1. List of marker gene sets per cell type, related to step 83

Genes (8): APOBEC2, CBFA2T2, CXCR4, DHRS7, DNAJB13, RPL21, SMARCA1, VRK1
Column: mmc2.xlsx-Marker_genes-Unnamed_109
Caption: improved using cell type-specific gene sets rather than any single gene marker. Refer to **Table S1**  Table S1. List of marker gene sets per cell type, related to step 83

Genes (8): CFAP70, CNDP2, DNAAF11, EPS8L2, IL20RA, LFNG, RGCC, STAT5B
Column: mmc2.xlsx-Marker_genes-Unnamed_110
Caption: improved using cell type-specific gene sets rather than any single gene marker. Refer to **Table S1**  Table S1. List of marker gene sets per cell type, related to step 83

Genes (8): CHST12, DNAAF3, ESRP2, FAM110C, LGALS1, MAL2, MECR, TBX21
Column: mmc2.xlsx-Marker_genes-Unnamed_111
Caption: improved using cell type-specific gene sets rather than any single gene marker. Refer to **Table S1**  Table S1. List of marker gene sets per cell type, related to step 83

Genes (8): ATP6V0A4, GJA1, KLHDC9, LAMA3, MAPT, MNS1, RPL8, TGFBR2
Column: mmc2.xlsx-Marker_genes-Unnamed_112
Caption: improved using cell type-specific gene sets rather than any single gene marker. Refer to **Table S1**  Table S1. List of marker gene sets per cell type, related to step 83

Genes (7): CCR6, DRC2, PDLIM7, SCNN1A, SFXN2, SLC4A5, WDR54
Column: mmc2.xlsx-Marker_genes-Unnamed_113
Caption: improved using cell type-specific gene sets rather than any single gene marker. Refer to **Table S1**  Table S1. List of marker gene sets per cell type, related to step 83

Genes (8): ATP6V0A4, CADM1, CCL11, CHCHD6, CRB3, PPP1R36, RASA3, RPL29
Column: mmc2.xlsx-Marker_genes-Unnamed_114
Caption: improved using cell type-specific gene sets rather than any single gene marker. Refer to **Table S1**  Table S1. List of marker gene sets per cell type, related to step 83

Genes (8): AMN, CD8A, CTSC, FAM161A, FOXJ1, KIF18A, LGALS3, VSIG2
Column: mmc2.xlsx-Marker_genes-Unnamed_115
Caption: improved using cell type-specific gene sets rather than any single gene marker. Refer to **Table S1**  Table S1. List of marker gene sets per cell type, related to step 83

Genes (8): CDKN2B, ECH1, IFNG, LAPTM4B, MAP2K6, MT2A, TLE6, VNN1
Column: mmc2.xlsx-Marker_genes-Unnamed_116
Caption: improved using cell type-specific gene sets rather than any single gene marker. Refer to **Table S1**  Table S1. List of marker gene sets per cell type, related to step 83

Genes (8): ABCA1, CEP70, GGT5, IER3, PPIL6, RPL27A, SERPINA9, TNFRSF18
Column: mmc2.xlsx-Marker_genes-Unnamed_117
Caption: improved using cell type-specific gene sets rather than any single gene marker. Refer to **Table S1**  Table S1. List of marker gene sets per cell type, related to step 83

Genes (8): CD80, DHX16, ETV4, KGD4, MAOA, PPIL6, STX3, YIPF6
Column: mmc2.xlsx-Marker_genes-Unnamed_118
Caption: improved using cell type-specific gene sets rather than any single gene marker. Refer to **Table S1**  Table S1. List of marker gene sets per cell type, related to step 83

Genes (8): ANKRD66, FADS1, IGFBP4, KLHL29, KRT8, OXR1, RORC, RPL39
Column: mmc2.xlsx-Marker_genes-Unnamed_119
Caption: improved using cell type-specific gene sets rather than any single gene marker. Refer to **Table S1**  Table S1. List of marker gene sets per cell type, related to step 83

Genes (8): CD63, CTHRC1, FOSB, IFT54, LAMA3, PCDHB13, PCP4L1, SLC11A1
Column: mmc2.xlsx-Marker_genes-Unnamed_120
Caption: improved using cell type-specific gene sets rather than any single gene marker. Refer to **Table S1**  Table S1. List of marker gene sets per cell type, related to step 83

Genes (8): ACOT1, BATF, CYP2S1, FADS2, FAU, NEDD4L, RND1, SNX22
Column: mmc2.xlsx-Marker_genes-Unnamed_121
Caption: improved using cell type-specific gene sets rather than any single gene marker. Refer to **Table S1**  Table S1. List of marker gene sets per cell type, related to step 83

Genes (8): ACOT2, CD27, MALL, RGCC, RGS10, RPL7, SORD, TEX15
Column: mmc2.xlsx-Marker_genes-Unnamed_122
Caption: improved using cell type-specific gene sets rather than any single gene marker. Refer to **Table S1**  Table S1. List of marker gene sets per cell type, related to step 83

Genes (8): CCZ1B, DNAL4, EBI3, FRMD6, IL1R2, S100A2, SYT5, TMSB10
Column: mmc2.xlsx-Marker_genes-Unnamed_123
Caption: improved using cell type-specific gene sets rather than any single gene marker. Refer to **Table S1**  Table S1. List of marker gene sets per cell type, related to step 83

Genes (8): CFAP68, CXCL17, EVL, IFNB1, LMO7, RNF149, RPS4X, SEC14L3
Column: mmc2.xlsx-Marker_genes-Unnamed_124
Caption: improved using cell type-specific gene sets rather than any single gene marker. Refer to **Table S1**  Table S1. List of marker gene sets per cell type, related to step 83

Genes (7): CFI, CISD1, IGFBP7, LGALSL, S1PR1, SMIM22, SRI
Column: mmc2.xlsx-Marker_genes-Unnamed_125
Caption: improved using cell type-specific gene sets rather than any single gene marker. Refer to **Table S1**  Table S1. List of marker gene sets per cell type, related to step 83

Genes (8): CDC50B, CDH1, GPNMB, ICOS, LMO1, MOSPD2, PARD6A, TUBB4B
Column: mmc2.xlsx-Marker_genes-Unnamed_126
Caption: improved using cell type-specific gene sets rather than any single gene marker. Refer to **Table S1**  Table S1. List of marker gene sets per cell type, related to step 83

Genes (8): DDC, EMP1, HTRA1, KLRB1, MET, PISD, RAB27A, SLC2A12
Column: mmc2.xlsx-Marker_genes-Unnamed_127
Caption: improved using cell type-specific gene sets rather than any single gene marker. Refer to **Table S1**  Table S1. List of marker gene sets per cell type, related to step 83

Genes (7): AARD, CIMIP2C, KCNJ13, MT1M, MYO5C, RPL37A, WNT5B
Column: mmc2.xlsx-Marker_genes-Unnamed_128
Caption: improved using cell type-specific gene sets rather than any single gene marker. Refer to **Table S1**  Table S1. List of marker gene sets per cell type, related to step 83

Genes (7): AMPD3, CENPP, DYNC2LI1, EPCAM, NPC1, PRKAG3, RPS15
Column: mmc2.xlsx-Marker_genes-Unnamed_129
Caption: improved using cell type-specific gene sets rather than any single gene marker. Refer to **Table S1**  Table S1. List of marker gene sets per cell type, related to step 83

Genes (7): AMOTL2, ARHGAP1, CCDC68, DOCK7, MEIG1, MT1F, UBA52
Column: mmc2.xlsx-Marker_genes-Unnamed_130
Caption: improved using cell type-specific gene sets rather than any single gene marker. Refer to **Table S1**  Table S1. List of marker gene sets per cell type, related to step 83

Genes (7): AP1M2, CCDC30, ELOVL6, FOXN3, NPC2, SKA2, SLCO4C1
Column: mmc2.xlsx-Marker_genes-Unnamed_131
Caption: improved using cell type-specific gene sets rather than any single gene marker. Refer to **Table S1**  Table S1. List of marker gene sets per cell type, related to step 83

Genes (6): CLDN3, DSE, ERBB3, MNS1, MT-CYB, PPP3CA
Column: mmc2.xlsx-Marker_genes-Unnamed_132
Caption: improved using cell type-specific gene sets rather than any single gene marker. Refer to **Table S1**  Table S1. List of marker gene sets per cell type, related to step 83

Genes (7): ADAMTSL5, DNAI4, KCNJ15, PRICKLE3, S100A14, TXN, VPS18
Column: mmc2.xlsx-Marker_genes-Unnamed_133
Caption: improved using cell type-specific gene sets rather than any single gene marker. Refer to **Table S1**  Table S1. List of marker gene sets per cell type, related to step 83

Genes (7): CCDC39, F3, IL20RB, MEIG1, RPL11, SEC14L4, STXBP1
Column: mmc2.xlsx-Marker_genes-Unnamed_134
Caption: improved using cell type-specific gene sets rather than any single gene marker. Refer to **Table S1**  Table S1. List of marker gene sets per cell type, related to step 83

Genes (7): ATP6V1C2, BCAS1, CD52, OSCP1, RNF128, TST, UNC5A
Column: mmc2.xlsx-Marker_genes-Unnamed_135
Caption: improved using cell type-specific gene sets rather than any single gene marker. Refer to **Table S1**  Table S1. List of marker gene sets per cell type, related to step 83

Genes (7): CRIP1, DPP4, MORN5, OAZ2, SNTN, TMPRSS2, TNNI2
Column: mmc2.xlsx-Marker_genes-Unnamed_136
Caption: improved using cell type-specific gene sets rather than any single gene marker. Refer to **Table S1**  Table S1. List of marker gene sets per cell type, related to step 83

Genes (7): ACTR8, BNIP3, DYDC2, KCNIP2, RBBP9, RPL34, SOX9
Column: mmc2.xlsx-Marker_genes-Unnamed_137
Caption: improved using cell type-specific gene sets rather than any single gene marker. Refer to **Table S1**  Table S1. List of marker gene sets per cell type, related to step 83

Genes (7): DLC1, ILF2, MIF4GD, MYO1D, RPL13, SH3D19, VWA3A
Column: mmc2.xlsx-Marker_genes-Unnamed_138
Caption: improved using cell type-specific gene sets rather than any single gene marker. Refer to **Table S1**  Table S1. List of marker gene sets per cell type, related to step 83

Genes (7): APOE, HYDIN, IRX1, PREPL, SCEL, SLCO3A1, TPST1
Column: mmc2.xlsx-Marker_genes-Unnamed_139
Caption: improved using cell type-specific gene sets rather than any single gene marker. Refer to **Table S1**  Table S1. List of marker gene sets per cell type, related to step 83

Genes (7): BACH2, C9, KCTD14, PGRMC1, SMIM5, SMOX, SNX25
Column: mmc2.xlsx-Marker_genes-Unnamed_140
Caption: improved using cell type-specific gene sets rather than any single gene marker. Refer to **Table S1**  Table S1. List of marker gene sets per cell type, related to step 83

Genes (7): CYP3A43, EXOSC5, KRT7, LAMA3, LIPA, SHE, TTLL9
Column: mmc2.xlsx-Marker_genes-Unnamed_141
Caption: improved using cell type-specific gene sets rather than any single gene marker. Refer to **Table S1**  Table S1. List of marker gene sets per cell type, related to step 83

Genes (7): ARHGEF16, HLA-DRB5, MMP28, NUDC, PLS1, TMEM64, TTC16
Column: mmc2.xlsx-Marker_genes-Unnamed_142
Caption: improved using cell type-specific gene sets rather than any single gene marker. Refer to **Table S1**  Table S1. List of marker gene sets per cell type, related to step 83

Genes (7): FXYD4, GDE1, PGM2, PLD1, SMPDL3B, TPPP3, TXNIP
Column: mmc2.xlsx-Marker_genes-Unnamed_143
Caption: improved using cell type-specific gene sets rather than any single gene marker. Refer to **Table S1**  Table S1. List of marker gene sets per cell type, related to step 83

Genes (7): CIB1, CREB3L1, CYB561, PTMA, SLC39A4, TPM2, ZDHHC6
Column: mmc2.xlsx-Marker_genes-Unnamed_144
Caption: improved using cell type-specific gene sets rather than any single gene marker. Refer to **Table S1**  Table S1. List of marker gene sets per cell type, related to step 83

Genes (6): CCDC146, KCTD15, NEK1, RNF43, SYNGR1, TMOD3
Column: mmc2.xlsx-Marker_genes-Unnamed_145
Caption: improved using cell type-specific gene sets rather than any single gene marker. Refer to **Table S1**  Table S1. List of marker gene sets per cell type, related to step 83

Genes (6): AAAS, CDH26, ELOVL7, GPN3, GRB7, TMEM245
Column: mmc2.xlsx-Marker_genes-Unnamed_146
Caption: improved using cell type-specific gene sets rather than any single gene marker. Refer to **Table S1**  Table S1. List of marker gene sets per cell type, related to step 83

Genes (6): ARRDC1, CLCA1, MCIDAS, OAZ2, PAIP1, PLLP
Column: mmc2.xlsx-Marker_genes-Unnamed_147
Caption: improved using cell type-specific gene sets rather than any single gene marker. Refer to **Table S1**  Table S1. List of marker gene sets per cell type, related to step 83

Genes (6): CSF2, IGFBP3, LRRC46, NME7, PCBD1, PRR15L
Column: mmc2.xlsx-Marker_genes-Unnamed_148
Caption: improved using cell type-specific gene sets rather than any single gene marker. Refer to **Table S1**  Table S1. List of marker gene sets per cell type, related to step 83

Genes (6): DLK2, GSAP, LYSMD2, ROPN1L, TEKT4, YAP1
Column: mmc2.xlsx-Marker_genes-Unnamed_149
Caption: improved using cell type-specific gene sets rather than any single gene marker. Refer to **Table S1**  Table S1. List of marker gene sets per cell type, related to step 83

Genes (6): FAM161A, GPRC5C, PLIN5, TP53INP2, TSPAN6, YPEL5
Column: mmc2.xlsx-Marker_genes-Unnamed_150
Caption: improved using cell type-specific gene sets rather than any single gene marker. Refer to **Table S1**  Table S1. List of marker gene sets per cell type, related to step 83

Genes (6): AQP5, ARC, CFTR, FBXO36, SPAG6, TFRC
Column: mmc2.xlsx-Marker_genes-Unnamed_151
Caption: improved using cell type-specific gene sets rather than any single gene marker. Refer to **Table S1**  Table S1. List of marker gene sets per cell type, related to step 83

Genes (6): E2F1, FHL1, IFT27, KANK2, MTHFD1, TSPAN8
Column: mmc2.xlsx-Marker_genes-Unnamed_152
Caption: improved using cell type-specific gene sets rather than any single gene marker. Refer to **Table S1**  Table S1. List of marker gene sets per cell type, related to step 83

Genes (6): CAV1, EHD2, INPP4B, PLEKHB1, PLS1, RALGDS
Column: mmc2.xlsx-Marker_genes-Unnamed_153
Caption: improved using cell type-specific gene sets rather than any single gene marker. Refer to **Table S1**  Table S1. List of marker gene sets per cell type, related to step 83

Genes (6): FBN2, GDPD2, KRT7, MYOF, TECPR2, TMEM212
Column: mmc2.xlsx-Marker_genes-Unnamed_154
Caption: improved using cell type-specific gene sets rather than any single gene marker. Refer to **Table S1**  Table S1. List of marker gene sets per cell type, related to step 83

Genes (6): ADAMTSL4, ALCAM, EEF2K, LAMA5, NEO1, SFTPC
Column: mmc2.xlsx-Marker_genes-Unnamed_155
Caption: improved using cell type-specific gene sets rather than any single gene marker. Refer to **Table S1**  Table S1. List of marker gene sets per cell type, related to step 83

Genes (6): ABCD3, CD177, FRAS1, LCAT, PXMP4, TCTN2
Column: mmc2.xlsx-Marker_genes-Unnamed_156
Caption: improved using cell type-specific gene sets rather than any single gene marker. Refer to **Table S1**  Table S1. List of marker gene sets per cell type, related to step 83

Genes (5): AK1, GPAM, MYBPHL, NOTCH1, S100A6
Column: mmc2.xlsx-Marker_genes-Unnamed_157
Caption: improved using cell type-specific gene sets rather than any single gene marker. Refer to **Table S1**  Table S1. List of marker gene sets per cell type, related to step 83

Genes (6): ANO6, CDH1, CFAP126, DPYD, KCNMB2, MMP11
Column: mmc2.xlsx-Marker_genes-Unnamed_158
Caption: improved using cell type-specific gene sets rather than any single gene marker. Refer to **Table S1**  Table S1. List of marker gene sets per cell type, related to step 83

Genes (6): COL18A1, LRRIQ1, MLF1, MSLN, MTCH2, SYTL5
Column: mmc2.xlsx-Marker_genes-Unnamed_159
Caption: improved using cell type-specific gene sets rather than any single gene marker. Refer to **Table S1**  Table S1. List of marker gene sets per cell type, related to step 83

Genes (5): DDX47, ITPKA, MBIP, RAB17, SLC7A6
Column: mmc2.xlsx-Marker_genes-Unnamed_160
Caption: improved using cell type-specific gene sets rather than any single gene marker. Refer to **Table S1**  Table S1. List of marker gene sets per cell type, related to step 83

Genes (6): CEACAM4, DYNLT2B, EFCAB12, IKZF1, SMIM13, TJP2
Column: mmc2.xlsx-Marker_genes-Unnamed_161
Caption: improved using cell type-specific gene sets rather than any single gene marker. Refer to **Table S1**  Table S1. List of marker gene sets per cell type, related to step 83

Genes (6): ANXA8, DRC12, EVPL, HSPA2, MATN4, REEP4
Column: mmc2.xlsx-Marker_genes-Unnamed_162
Caption: improved using cell type-specific gene sets rather than any single gene marker. Refer to **Table S1**  Table S1. List of marker gene sets per cell type, related to step 83

Genes (6): DRC11, EML2, FADS3, MID1IP1, PLS3, PLSCR4
Column: mmc2.xlsx-Marker_genes-Unnamed_163
Caption: improved using cell type-specific gene sets rather than any single gene marker. Refer to **Table S1**  Table S1. List of marker gene sets per cell type, related to step 83

Genes (5): CBX2, HMGCS1, KASH5, LRRC36, PDZK1IP1
Column: mmc2.xlsx-Marker_genes-Unnamed_164
Caption: improved using cell type-specific gene sets rather than any single gene marker. Refer to **Table S1**  Table S1. List of marker gene sets per cell type, related to step 83

Genes (6): LAD1, MAOB, NFKBIB, SMIM5, UBXN11, VPS37C
Column: mmc2.xlsx-Marker_genes-Unnamed_165
Caption: improved using cell type-specific gene sets rather than any single gene marker. Refer to **Table S1**  Table S1. List of marker gene sets per cell type, related to step 83

Genes (6): COX17, EPHB4, HACD3, STAT5A, TTC39A, VPREB3
Column: mmc2.xlsx-Marker_genes-Unnamed_166
Caption: improved using cell type-specific gene sets rather than any single gene marker. Refer to **Table S1**  Table S1. List of marker gene sets per cell type, related to step 83

Genes (6): CTSZ, MATN2, MORN5, NELFA, RAB11FIP1, VEPH1
Column: mmc2.xlsx-Marker_genes-Unnamed_167
Caption: improved using cell type-specific gene sets rather than any single gene marker. Refer to **Table S1**  Table S1. List of marker gene sets per cell type, related to step 83

Genes (6): AK1, BOK, FAM216A, HR, OCIAD2, SERPINB9
Column: mmc2.xlsx-Marker_genes-Unnamed_168
Caption: improved using cell type-specific gene sets rather than any single gene marker. Refer to **Table S1**  Table S1. List of marker gene sets per cell type, related to step 83

Genes (6): DNAI4, IL18R1, MYO5C, PFKFB4, SPARC, TMEM107
Column: mmc2.xlsx-Marker_genes-Unnamed_169
Caption: improved using cell type-specific gene sets rather than any single gene marker. Refer to **Table S1**  Table S1. List of marker gene sets per cell type, related to step 83

Genes (6): ACOT1, C1GALT1C1, CCDC39, HSP90AA1, PID1, RHEBL1
Column: mmc2.xlsx-Marker_genes-Unnamed_170
Caption: improved using cell type-specific gene sets rather than any single gene marker. Refer to **Table S1**  Table S1. List of marker gene sets per cell type, related to step 83

Genes (6): ABLIM3, ACOT2, AKAP14, NNMT, NPC2, SMIM3
Column: mmc2.xlsx-Marker_genes-Unnamed_171
Caption: improved using cell type-specific gene sets rather than any single gene marker. Refer to **Table S1**  Table S1. List of marker gene sets per cell type, related to step 83

Genes (6): F3, FOXA1, GPM6A, LMTK2, MYL4, UNC13D
Column: mmc2.xlsx-Marker_genes-Unnamed_172
Caption: improved using cell type-specific gene sets rather than any single gene marker. Refer to **Table S1**  Table S1. List of marker gene sets per cell type, related to step 83

Paper: PMC9597186 (part 2 of 3)
